Paper: PMC6173524
Source: Rummagene, which extracts columns of genes from supplementary tables. Genes are given as human symbols even where the study used another organism, and not in the table's order.

Column: v1.xml-Table_3-Gene
Genes (11): BRAF, CDKN2A, IDH1, KRAS, NRAS, PIK3CA, PIK3R1, PTEN, RNF43, RPL22, TP53

Column: v1.xml-Table_3-Greedy
Genes (14): APOBEC3A, ARHGEF39, BCL2, BRAF, CEBPA, HRAS, LAMTOR4, MYD88, NRAS, PIK3CA, PPDPF, TP53, UQCRFS1, VHL

Column: v1.xml-Table_3-MCMC
Genes (12): AGAP5, BCL2, BRAF, H2AZ1, HMCN2, NRAS, PIK3CA, PPP1R3G, PRTN3, SRSF10, TP53, VHL
